Paper: PMC3782069
Source: Rummagene, which extracts columns of genes from supplementary tables. Genes are given as human symbols even where the study used another organism, and not in the table's order.

Column: ddt349.nxml--Gene
Caption: functional environment in neurons. Dysfunctional RNA metabolism has been related with certain neurodegenerative diseases (5**2**)  Cellular protein functions and molecular pathology of FTLD- and ALS-related genesTDP-43FUS/TLSTAF15EWSR1ANGhnRNPA1hnRNPA2/B1hnRNPA3C9orf72ATXN2VCPUBQLN2SQSTM1OPTNGRN
Genes (8): ANG, ATXN2, C9orf72, GRN, OPTN, TARDBP, UBQLN2, VCP

Column: ddt349.nxml--Abbreviation
Genes (11): ANG, ATXN2, C9orf72, EWSR1, GRN, OPTN, SQSTM1, TAF15, TARDBP, UBQLN2, VCP
